Paper: PMC5217344
Gene lists read by software from the paper's tables and supplementary files (Rummagene). Names were converted to human gene symbols, whatever the organism studied; row order is not kept.

Column: proteomes-04-00016.nxml--Gene_Symbol
Caption: inhibitors in more than two cell lines, which suggests common adaptive responses could exist (**Table 2**)  Altered kinase peptides by both MEK inhibitors in more than two cell linesABL2AURKACHUKCMPK1CSNK2A2JAK1LATS2MAP2K2MAP2K6MAST3NADK2NEK2NEK3PGK1PKMPLK1PRKAA1PRPF4BROCK2STK38STK38LTK1TLK1ULK1
Genes (24): ABL2 AURKA CHUK CMPK1 CSNK2A2 JAK1 LATS2 MAP2K2 MAP2K6 MAST3 NADK2 NEK2 NEK3 PGK1 PKM PLK1 PRKAA1 PRP4K ROCK2 STK38 STK38L TK1 TLK1 ULK1
